Gene lists read by software from the paper's tables and supplementary files (Rummagene). Names were converted to human gene symbols, whatever the organism studied; row order is not kept.

Genes (9): RPS13, RPS15, RPS16, RPS17, RPS18, RPS19, RPS20, RPS21, RPS23
Column: TA-013-D5TA00663E-s001.pdf-0-S11

Paper: PMC12243761
